Paper: PMC5581103
Source: Rummagene, which extracts columns of genes from supplementary tables. Genes are given as human symbols even where the study used another organism, and not in the table's order.

Column: oncotarget-08-53194-s002.docx-0-Gene_name
Caption: patients with metastatic and localized NB showed to under-express 641 and 1239 genes, respectively (**Supplementary Table 1A and 1B**)
Genes (529): FAXDC2, EFNB3, CTSB, UBE2H, RIOX1, MOB1B, PIM1, KIFC1, NCOA4, HNRNPUL2, SMG8, COL6A1, STRADB, ANKLE1, ZNF652, ARL2, BMP2K, CCDC47, GFI1B, ARHGAP19, PMEPA1, MRM2, FBH1, POLR3H, NEDD4L, ALDH16A1, YOD1, DDB1, MARCHF8, C6orf89, YBX3, CDC42BPB, PAGE2, DNM3, CLEC1B, SPTA1, FZD5, SLC25A37, PFDN6, BNIP3L, GTF3C4, EIF2AK1, BCL2L1, CENPO, KCNH2, LMAN2, GYPE, SEC62, DHRS13, HEMGN, C4B, CPOX, CTSL, AQP3, ASCC2, KIAA1191, FAM110A, PITHD1, PRDX2, PF4, ZRANB1, KANK2, ALDH4A1, RMND5A, SON, ZNF672, PLK1, TUBA1A, FAM117A, KIF26A, MARCHF3, CCS, IFRD2, CAT, SNX22, VWF, NFIX, EPB42, MPIG6B, NELFCD, LRRC20, ZNF264, ST6GALNAC4, TCF20, CD36, SELENOP, HASPIN, RCCD1, RILP, AGPAT4, NSD2, CLDN5, TXNDC5, IFT54, PDZK1IP1, HEXA, TUBA1C, AHSP, ARHGAP23, EIF3B, CYC1, GMPR, WNK1, PSMC5, RHCE, PKLR, ZNF592, MIMS2, PDCL, HBQ1, TAB3, RPIA, PRR5, LIG1, TAL1, TMCC2, ABCB10, SHCBP1, APOBEC3F, RNF26, PDS5B, ZFYVE21, USP12, HBA1, GP1BA, HNRNPAB, MGST3, SDHC, ANK1, NT5M, DOLK, APEH, WDR13, LTBP1, ZNF776, TRIM58, ARHGEF12, SLC22A16, UROS, IMP3, FAM110D, CA3, RABGAP1L, SACS, HDLBP, FEN1, UBE2K, CCR5, RIPOR3, BACE2, DPF3, WASF2, MTMR12, CDC20, RAP2B, CHID1, WIPI2, FECH, RGS16, MKRN1, CDC27, RPP38, BSG, NPRL3, ASF1A, ERMAP, GNAZ, TUBB, METAP2, PRMT6, DNAJC7, ART4, RCL1, CXCL8, BCL2L11, DECR2, GDPD5, MACIR, DLC1, SLC25A39, DCAF11, ODC1, PRKAR2B, KIAA0930, BABAM1, NUDT4, LRBA, CTSE, TFDP1, SELENBP1, DNAJA4, CENPF, CKAP2L, CDKN2C, ODAD4, PBX1, MOSPD1, FRMD4A, GPR132, CTCF, ITGB3, RNF187, PSKH1, FAHD1, DAB2, MPHOSPH8, A2M, DCUN1D1, RGS10, TGM2, ZNF526, RASIP1, CHAMP1, KATNAL1, ITSN1, TAF5L, TMEM245, MKI67, ACSL6, RNF220, TMPRSS9, ABCB6, FBXW11, LCMT2, RBM23, SNCA, MYBL2, KLF1, SLC25A38, TTC4, MINPP1, VCAM1, MRFAP1L1, FUT1, GPR146, MIEF1, GNPDA1, GNA12, PGRMC2, GPR137B, DNAJB2, E2F2, HBD, CUL4A, AFF1, GATA1, MAP2K3, EMC3, RNF182, XPO7, SIPA1L1, ALAS2, ST7, TOP1, HDAC4, PIGQ, BBOF1, NCAPH, GATB, NECTIN1, NUP93, TMOD1, BPGM, PLEKHH3, SKA1, ZNF23, CMAS, DCAF12, PLEK2, ADD2, TERF2IP, SYNE3, USP14, KIF4A, ABCG2, CA2, NDUFS2, UBAC1, UBXN6, BLVRB, TOP2A, SLC2A4RG, PARVB, ACO2, FBL, TSPAN5, TSPAN17, RNF14, GYPA, CKAP2, KEL, TIMD4, SRSF8, TBC1D14, RFESD, TTLL12, SLC61A1, FOXM1, LNX2, OSBP2, FEM1A, TENT5C, RRM2, EIF4G1, CLCN3, TREML1, KLF13, DMTN, PGM2L1, SEC24C, TNS1, VCF1, CA1, BTRC, CDYL, HAGH, CHCHD3, HMBS, EPC2, AQP1, HPS6, FZD1, ICMT, ANKH, AGPAT3, CCRL2, QSOX2, FNBP1L, ARMC1, LPIN2, CTNNA1, POMGNT2, SPC24, SLC6A8, SLC2A1, CIT, KLHDC3, AMMECR1, PTPRF, MBP, BRME1, ITLN1, FN3KRP, EPOR, PUS1, RNF123, GUCD1, SLC7A1, TBCEL, MRFAP1, KLHDC8A, TPGS2, MXRA8, JAZF1, UBE2O, RCC1L, DYRK3, SLC7A5, AK1, MCM2, CCDC117, PIP5K1B, VKORC1, FHL2, CXCL12, FOXO4, PABIR1, PPP1R8, TCF19, GMEB1, SLC43A1, HES5, GUK1, DPP3, DAAM1, PCGF5, ICAM4, SGMS1, ALG2, COMT, RAB6B, YPEL4, CDC25A, CDC34, DCK, RAB3IL1, GLRX5, PIP4K2A, CTDSPL, SLC22A23, GAS2L1, RMDN3, NIPAL3, CKAP5, PSMD2, TTPAL, SLC14A1, PPP2R1B, XK, CMTM5, MICAL2, LCOR, CALM3, SMOX, ATP1B2, CHST2, OPTN, NDC1, NFIA, AP2B1, COASY, SDC1, SEPHS1, TUBB6, DPM2, NAP1L4, TRIM10, SLC12A7, PIGC, VCP, WDR81, WDR90, CLTC, HBM, ACOT7, SLC25A21, ALDH5A1, TF, ZBTB3, ZNF416, ITGA2B, FARSA, KRT1, DYNC2I2, PRPF19, GCLC, TMEM86B, STK25, SACK1D, NUS1, MST1, SLC22A4, BTBD7, IFT122, URB2, TAF4, PAGE5, DIAPH3, VPS41, FIS1, SLC38A5, VWCE, FBXO34, STEAP3, TUBG1, E2F7, TRIM59, ZDHHC5, KAT2B, RBM38, EGFL8, RPUSD2, RNF5, UROD, DCAF6, ECH1, RHAG, E2F4, FZR1, CBX7, TCEA1, FBXO7, MYH10, PPBP, GYPB, TMED10, FGFR3, PYCR3, SPTB, ALAD, CCNE1, CDCA4, NCEH1, C1orf198, ZMYND8, TMEM64, CAPN1, TUBA8, MYL4, AKAP7, FBXO30, KLF3, GCDH, GINS3, GYPC, PLPP3, OPA1, TNXB, HBA2, PHLPP2, E2F8, GRPEL2, EIF4EBP2, PRPS1, RANBP10, DOHH, PC, MOB3C, OR2W3, SEC14L4, TRAK2, IDH2, ANKRD9, PSMF1, EPN2, PAFAH1B1, MXI1, MCAT, ENDOD1, TACC3, C9orf40, TCTN3, GSPT1, SLC4A1, PPOX, PAQR9, SLC1A5, BRD3, RAP2A

Column: oncotarget-08-53194.nxml--Gene_name
Caption: under-expressed genes clustered for annotation or associated to a specific disease, the list of 5**3**  Results of analysis for disease of hematopoietic lineages associated to genes significantly under-expressed in BM resident cells from patients with metastatic and localized NB as compared to healthy childrenCATSTEAP3GLRX5SLC25A38ALAS2GFI1BAQP3AQP1SLC4A1ART4KELSLC14A1ICAM4ABCB6BSGERMAPRHCEKLF1FUT1C4BCPOXIDH2SPTA1BPGMEPORCKAP2LGCDHHAGHHBA2HBA1AK1GCLCHPS6ALADPBX1GATA1TAL1LPIN2GYPCGYPAGYPBXKNDUFS2CYC1ACSL6RHAGCD36URODPPOXHMBSUROSFECHPCRPIATRAF3IP1ANK1SPTBEPB42ALDH5A1TUBBHBDABCG2VKORC1
Genes (63): ART4, GYPB, SPTA1, GFI1B, SPTB, ALAD, ICAM4, UROS, VKORC1, HBA2, ABCB6, STEAP3, ACSL6, RHAG, HMBS, ALDH5A1, IFT54, HAGH, UROD, RHCE, KLF1, ALAS2, RPIA, GATA1, IDH2, AQP1, ABCG2, CYC1, CAT, FUT1, SLC4A1, TUBB, GLRX5, FECH, TAL1, CKAP2L, BPGM, AQP3, C4B, CPOX, NDUFS2, PC, BSG, GYPC, ERMAP, ANK1, SLC25A38, PBX1, GCLC, HPS6, HBD, SLC14A1, KEL, EPB42, HBA1, GCDH, CD36, XK, AK1, LPIN2, PPOX, GYPA, EPOR
